Paper: PMC7445181
Source: Rummagene, which extracts columns of genes from supplementary tables. Genes are given as human symbols even where the study used another organism, and not in the table's order.

Column: 41419_2020_2904_MOESM10_ESM.xlsx-Sheet1-Gene_name
Caption: master regulator of lysosomal biogenesis, is phosphorylated by mTOR and transcriptionally regulates lysosome-related genes expression**2**  Suppl table 2
Genes (76): ACER3, AP3S2, ASIC3, ATF3, ATP6V0E2, ATP6V1C2, BCL2L2, BIVM-ERCC5, BMP4, CACNA1I, CENPS-CORT, CERS5, CLDN2, CLDN4, CPEB2, CPEB3, CREB3L3, CREBBP, CXCL1, CYBRD1, DCP2, EGR1, EGR2, EGR3, EMG1, ENO4, FER, FKRP, FOS, FOSB, GALNT4, GBP3, GPD1L, GPX1, GRB2, GSTA4, H2AC11, H2AC6, H2BC11, H2BC12, H2BC15, H2BC18, H2BC21, H2BC5, H3C10, H3C6, H4C9, HIPK2, HLA-DRA, HNF4A, HRH1, IRS2, ITGA2, ITGB8, KLRK1, MDM2, MICOS10-NBL1, MMP1, MPZL1, NAPEPLD, NECTIN4, NR4A2, NR4A3, NUDT16, PIK3R2, PIK3R5, RDH5, SERPINE1, SLIT1, SOCS2, TNFSF18, TREX1, TRIM32, WNT2B, WNT4, ZFP36L2

Column: 41419_2020_2904_MOESM10_ESM.xlsx-Sheet1-Gene_ID
Caption: master regulator of lysosomal biogenesis, is phosphorylated by mTOR and transcriptionally regulates lysosome-related genes expression**2**  Suppl table 2
Genes (76): ACER3, AP3S2, ASIC3, ATF3, ATP6V0E2, ATP6V1C2, BCL2L2, BIVM-ERCC5, BMP4, CACNA1I, CENPS-CORT, CERS5, CLDN2, CLDN4, CPEB2, CPEB3, CREB3L3, CREBBP, CXCL1, CYBRD1, DCP2, EGR1, EGR2, EGR3, EMG1, ENO4, FER, FKRP, FOS, FOSB, GALNT4, GBP3, GPD1L, GPX1, GRB2, GSTA4, H2AC11, H2AC6, H2BC11, H2BC12, H2BC15, H2BC18, H2BC21, H2BC4, H2BC5, H3C10, H3C6, H4C9, HIPK2, HLA-DRA, HNF4A, HRH1, IRS2, ITGA2, ITGB8, KLRK1, MDM2, MMP1, MPZL1, NAPEPLD, NECTIN4, NR4A2, NR4A3, NUDT16, PIK3R2, PIK3R5, RDH5, SERPINE1, SLIT1, SOCS2, TNFSF18, TREX1, TRIM32, WNT2B, WNT4, ZFP36L2

Column: 41419_2020_2904_MOESM9_ESM.xlsx-Sheet1-Gene_name
Caption: especially enriched in the nucleus, cytoplasm and plasma membrane (Fig. 2a and Supplementary Table **1**)  Suppl table 1
Genes (163): ACER3, ADAMTS13, AIF1L, ANKRD2, AP3S2, ARRDC4, ASIC3, ATF3, ATN1, ATOSA, ATP6V0E2, ATP6V1C2, BAHCC1, BCL2L2, BIVM-ERCC5, BMP4, CACNA1I, CASTOR2, CCDC180, CCDC39, CDH22, CENPS-CORT, CERS5, CFAP54, CFAP70, CLCN5, CLDN2, CLDN4, CPEB2, CPEB3, CPQ, CRCP, CREB3L3, CREBBP, CXCL1, CYB561D1, CYBRD1, DCP2, EFHD1, EGR1, EGR2, EGR3, EMG1, ENO4, FAM111A, FBXO41, FER, FKBP1C, FKRP, FMC1-LUC7L2, FOS, FOSB, FXYD6, FYTTD1, GALNT4, GBP3, GLDN, GPD1L, GPX1, GRB2, GSTA4, H2AC11, H2AC6, H2BC11, H2BC12, H2BC15, H2BC18, H2BC21, H2BC5, H3C10, H3C6, H4C9, HIPK2, HJURP, HLA-DRA, HNF4A, HOXC4, HRH1, HSH2D, IKZF2, IRS2, ITGA2, ITGB8, JPT2, JRK, KDM6B, KIAA0513, KLHL15, KLRK1, KRT13, LACC1, LMLN, LRIT3, LRRC8D, MAMDC4, MAP1S, MDFIC, MDM2, MICOS10-NBL1, MISO1, MMP1, MPZL1, MT-ATP6, MXD1, NAPEPLD, NECTIN4, NFAT5, NLRP4, NR4A2, NR4A3, NUDT16, NWD1, OLFM2, OVOL2, PDIK1L, PEDS1-UBE2V1, PIK3R2, PIK3R5, PLEC, PLPPR4, POLR2A, PPP6C, PRDM1, PTRH1, RASGEF1C, RBM14-RBM4, RC3H1, RDH5, RHBDL3, SACS, SCN8A, SERPINE1, SLC35E1, SLIT1, SMG8, SOCS2, TACC2, TCAP, TEN1, TGIF2-RAB5IF, TNFSF18, TREX1, TRIM32, TRIR, TSN, TSSK3, TUT1, VGF, WNK4, WNT2B, WNT4, ZBED6, ZBTB43, ZDHHC20, ZFP36L2, ZNF177, ZNF34, ZNF518A, ZNF551, ZNF672, ZNF804A, ZNF84, ZSWIM9

Column: 41419_2020_2904_MOESM9_ESM.xlsx-Sheet1-Gene_ID
Caption: especially enriched in the nucleus, cytoplasm and plasma membrane (Fig. 2a and Supplementary Table **1**)  Suppl table 1
Genes (161): ACER3, ADAMTS13, AIF1L, ANKRD2, AP3S2, ARRDC4, ASIC3, ATF3, ATN1, ATOSA, ATP6V0E2, ATP6V1C2, BAHCC1, BCL2L2, BIVM-ERCC5, BMP4, CACNA1I, CASTOR2, CCDC180, CDH22, CENPS-CORT, CERS5, CFAP54, CFAP70, CLCN5, CLDN2, CLDN4, CPEB2, CPEB3, CPQ, CRCP, CREB3L3, CREBBP, CXCL1, CYB561D1, CYBRD1, DCP2, EFHD1, EGR1, EGR2, EGR3, EMG1, ENO4, FAM111A, FBXO41, FER, FKBP1C, FKRP, FMC1-LUC7L2, FOS, FOSB, FXYD6, FYTTD1, GALNT4, GBP3, GLDN, GPD1L, GPX1, GRB2, GSTA4, H2AC11, H2AC6, H2BC11, H2BC12, H2BC15, H2BC18, H2BC21, H2BC4, H2BC5, H3C10, H3C6, H4C9, HIPK2, HJURP, HLA-DRA, HNF4A, HOXC4, HRH1, HSH2D, IKZF2, IRS2, ITGA2, ITGB8, JPT2, JRK, KDM6B, KIAA0513, KLHL15, KLRK1, KRT13, LACC1, LMLN, LRIT3, LRRC8D, MAMDC4, MAP1S, MDFIC, MDM2, MISO1, MMP1, MPZL1, MXD1, NAPEPLD, NECTIN4, NFAT5, NLRP4, NR4A2, NR4A3, NUDT16, NWD1, OLFM2, OVOL2, PDIK1L, PEDS1-UBE2V1, PIK3R2, PIK3R5, PLEC, PLPPR4, POLR2A, PPP6C, PRDM1, PTRH1, RASGEF1C, RBM14-RBM4, RC3H1, RDH5, RHBDL3, SACS, SCN8A, SERPINE1, SLC35E1, SLIT1, SMG8, SOCS2, TACC2, TCAP, TEN1, TGIF2-RAB5IF, TNFSF18, TREX1, TRIM32, TRIR, TSN, TSSK3, TUT1, VGF, WNK4, WNT2B, WNT4, ZBED6, ZBTB43, ZDHHC20, ZFP36L2, ZNF177, ZNF34, ZNF518A, ZNF551, ZNF672, ZNF804A, ZNF84, ZSWIM9
